Paper: PMC6888721
Gene lists read by software from the paper's tables and supplementary files (Rummagene). Names were converted to human gene symbols, whatever the organism studied; row order is not kept.

Column: main.nxml--Node
Genes (42): CYP3A7 TWF1 MDM2 PTGS2 MAPK10 CYP3A4 PARP1 TP53 ACP1 MAPK1 CYCS MAPK8 MIXL1 PCNA PTEN CASP3 TUBB4B BCL2 SOD2 TUBB2A CASP8 JUN AKT1 VEGFA BUB1B BIRC5 EGFR BAX CXCL8 ABCB1 STAT3 MAPK14 ERBB2 PIK3CA FASLG ABCG2 CDKN1A ASRGL1 CYP3A5 BCL2L1 CDH1 MAPT
